Paper: PMC11080785
Source: Rummagene, which extracts columns of genes from supplementary tables. Genes are given as human symbols even where the study used another organism, and not in the table's order.

Column: JEX2-3-e128.nxml-TABLE_1-Protein_name
Genes (37): SFRP1, VTN, PAFAH1B2, SNX2, GNAI2, CLDN8, MDK, MUC4, S100A7, FGFBP1, C1QTNF1, DHRS1, TMED7, EMILIN3, TC2N, ASS1, SERPINE2, TAOK1, ALB, TAX1BP1, HSPA8, VAT1, CASP14, PCYT2, CRABP2, SNX3, SLC2A1, GREB1, CCN1, MYO6, XDH, CAB39L, BTN1A1, TMSB4X, STXBP1, PYGL, SLCO4C1

Column: JEX2-3-e128.nxml-TABLE_2-Gestational_age_at_birth
Genes (31): EGR2, GAPT, IFITM10, RELT, RAB6B, IGFBP5, WAS, RAB3C, MYCL, PLEKHG2, PRAM1, BCL2, CFD, ARC, DACT1, RASL11B, BTG3, TMEM200A, FERMT3, GLYATL2, RASSF10, FAM110B, CNIH2, ATP2A3, CLSPN, GSTM3, TMC8, BEST3, PDLIM1, FABP4, CXCR4

Column: JEX2-3-e128-s003.xlsx-Supp_1-Unnamed_3
Genes (1890): CC2D1A, KRT17, STXBP2, VASP, HRNR, HLA-DPA1, SIL1, SLC44A2, DYNC1H1, PPP1R7, PTGES3, PIGT, SEC11C, NDRG3, GMFB, METRN, BST2, PNPO, TWF1, BPNT1, FERMT2, CFL2, RPS18, DCXR, TXNDC17, RPS2, VWA1, LY6D, CLDN7, EIF3E, EEF1D, SRP68, SERPINA3, CEACAM1, SLC17A5, CAPN2, PDIA3, STX4, EPHB3, CD14, PPP3CA, LMNA, ACTR1B, RPS24, ATP2A2, RPL17, NME1, MPZL1, STAT1, UMAD1, MLEC, STXBP1, LYPLA1, PNPLA4, CDCP1, NDUFV1, DDRGK1, TPM1, SFRP1, CCT6A, S100B, SERPINA5, RAB15, BCAT2, ARL6IP5, PSMB7, MARCKS, SDC2, REEP6, MTAP, GLA, RPS6KA3, EIF2S1, ALDH1L1, P4HB, ATL3, TMSB4X, HPRT1, CNP, CTSC, SMPDL3B, LAMTOR2, SLPI, PSMB6, PCBP1, C6orf15, RUVBL2, PMVK, HINT3, PYGL, RAP1B, PDHB, C1QB, LOXL4, NAPG, GPX7, ITGB4, MVB12A, PSEN1, PRSS1, APOA2, KRT18, EFR3A, MUCL1, NCSTN, CPNE2, ENSA, ST6GALNAC6, CHMP3, HLA-DMA, HYOU1, NAGLU, TPP1, GDI1, APEH, PSMD2, FGA, TMED10, PLG, FAM20A, MSN, PODXL, COTL1, CTNNA1, LYZ, TAOK1, MGST3, DYNC1LI1, UBE2V1, KCTD14, UBA6, QARS1, GGCT, EIF3K, PRSS8, IARS1, HLA-DMB, SYNGR2, RPS23, ACP2, FTH1, HADHA, ELOVL5, TTR, HAPLN3, TF, MARVELD3, COPE, DARS1, LMF2, RALGAPA2, DDX1, IRGQ, PGLS, SCAMP4, LAMA4, PDCD6IP, GRB2, PYCARD, KRT19, SRM, HSPD1, ARG1, ACY1, ABCE1, LIN7C, KPRP, ZC3H15, ATP5PO, SERPINC1, PMM2, AP3M1, LY96, PARK7, HIBCH, DPYSL4, RPL36, CD59, RACK1, NME3, DLG1, NPTN, GPRC5B, CTSB, PA2G4, SIRPA, EPCAM, COL4A2, SLC9A4, GBP2, NTN4, EIF3D, RAB3A, SLC46A3, RPL24, GSN, RHOC, PSMC3, PSMD12, LANCL1, PSMC6, ERP44, NCK2, SAR1B, IDH2, PDGFD, GIPC1, TPD52, CAD, YWHAQ, RAC2, AP2S1, CHID1, PRSS22, MRC1, SLC25A1, BSG, SEC61G, ARF5, ICAM1, HNRNPU, VPS52, DNAJB9, MDH2, GOLGA7, CCT2, RPN1, CAB39, CHMP4A, PSMA1, C11orf52, MARVELD2, RRBP1, RAB11FIP5, RPS14, CNPY2, IQGAP2, FGG, ACTN1, FGB, HPX, GSTP1, AIMP2, DIP2A, HSPH1, LRBA, MAPK13, LFNG, PLOD3, PRKAA1, CDK5RAP3, ATP5F1C, APOH, H2AC21, NPDC1, GC, COPS2, PGAM1, CST3, GORASP2, NDUFS8, SHPK, TSLIG3A, RPS11, RDX, GALE, IFI30, KRT7, NAAA, VAMP8, HSPA5, PSMD8, FUCA1, RAB5C, YWHAE, FABP5, FAP, MUC4, ETF1, SELENOM, TBL2, DERA, HLA-DQB1, CSNK1G1, HM13, RPL27, HNRNPD, SMIM1, ANXA3, NHERF2, PPIC, RAB18, DNM3, CALB2, CLDN3, STAT5A, RIC8A, PGRMC2, PDCD4, EFCAB5, PGK1, SEC31A, ACTBL2, HEBP1, AHNAK, EIF4A1, LACRT, ENTPD3, UBE2V2, SPR, MAGT1, AKR1C3, SLC44A1, HTATIP2, SLC5A1, GMPPB, TAGLN2, EIF3G, PREP, CES4A, FH, DYNC1I2, CALML5, LTA4H, CSE1L, NECTIN2, GPT, C1QBP, CD47, EIF3A, PRDX6, RAB2A, RASAL1, NIBAN1, ALDH1L2, SELENOP, RPL23A, CAPRIN1, EIF2B4, TMEM59, PSMA6, CD81, PHB1, AP1G1, ATP6V1A, CASP14, RPL29, CUTA, MRPS22, B4GALT4, CYFIP2, TXNL1, EIF3C, ARHGDIB, THEM6, PSCA, FN1, PHB2, SPINT1, AHCY, CCM2, ITM2B, ATP5F1A, RTCA, SORBS2, C9, LAP3, SH3BP4, HP1BP3, PIP4K2C, NMT1, DPM3, PLEKHB2, PGM3, TXNRD1, B2M, LGALS3, RPL35, H3-7, C6, S100A8, LIMS1, FKBP3, SOD3, TXN, PEBP1, EPS8L2, PHPT1, RTCB, SULF2, BMP1, SNAP23, PLSCR4, MITD1, EZR, C4BPB, CXCL17, APOC2, APOB, CYB5B, TMPRSS2, FRK, SDCBP2, DPP4, STX12, GFUS, CLIC4, PICALM, AP2A1, TMEM263, PEF1, TPI1, TMEM205, SLC34A2, SORT1, CPB2, PSMA2, RPL35A, SEPTIN2, IGSF3, UBE2L3, ISOC1, ERAP1, SEMA3D, IFITM3, HSPA4, MMP7, NQO2, CIB1, TAOK3, UGP2, ASAH1, UQCRC1, LYNX1, PEA15, MANBA, RPL4, PLSCR1, S100A4, PROM2, ARPC3, CD2AP, NAMPT, SERPINA1, RAI14, CSN3, PITPNA, SPCS3, PABPC4, ST3GAL1, TCN1, SRI, GGH, S100A7, HEBP2, TPD52L2, RPN2, SYK, TSPAN9, NRAS, CSTA, MEST, RAP1A, IDI1, ADSS2, HSPA9, TSPAN14, ATP6V1E1, RAC1, RPL5, AK2, CTNNB1, TGFBI, NHSL3, AGL, RPS27, RPL37A, GPNMB, DHRS1, TUBA4A, SCGB3A1, PSAP, GNAQ, RAB5A, ITGA6, HBB, TJP2, TNPO1, HYCC1, ABCF1, SCAMP2, H4C1, PGD, GSTK1, RAB24, GLRX, AP2M1, ARF4, UAP1, ACLY, GALNT2, CBR1, RAB9A, CAP1, GALK1, GNE, ITGAM, APOD, EIF3M, PGM2, PSMB9, TXNDC5, HSPG2, PRPSAP1, RPL11, KRT8, TM9SF2, POR, MYH14, ACO2, CD151, CSNK1A1, AK1, CXADR, MVK, GCHFR, DSP, PITPNB, ATP6V1G1, CD5L, CHMP2B, PRKACA, ABCG2, EPB41L1, DEFB1, KIF20B, SLC16A1, ULK3, GNB2, PYROXD2, SDHA, KRT6B, DRG1, PLA2G3, DAG1, NCKAP1, SYTL1, RETSAT, KRT16, LIPH, CYRIA, KRT85, ANXA6, RPL30, HSD17B4, EIF4A2, OLA1, SEC11A, FDCSP, H2BC26, GNA11, HADHB, PTGR2, KRT73, IQGAP1, VTN, AIDA, ALPL, ATP1A1, TST, VPS29, CKAP4, MOGS, LGALS9, LSR, SELENOF, PRXL2A, YWHAG, ALMS1, USP9X, CORO1A, ETFA, TTN, MDK, MAP2K1, RARRES1, FGFBP1, CPM, ERH, EPHB4, SEMA3G, LTBP1, GCNT3, ATP6AP2, EIF4G1, HNRNPA2B1, BANF1, RRAS, RAB14, KRT1, STAT3, RPS20, SLC1A1, MGST1, EIF5A, TOR2A, CPNE1, GSS, EIF4H, COX7A2, MGAT1, BTN3A3, ACSL1, PKM, GNAI2, ELANE, ALDH1A3, ANXA4, ARSA, FUT3, IFFO1, CBR3, FASN, HDLBP, RPLP1, RPL38, VARS1, GNG12, PSMA4, SDCBP, TNFSF10, TCIRG1, ME1, STX3, RPL34, STC1, UFM1, RAB27A, WDR37, C1GALT1C1, SSR1, B3GNT9, ARHGDIA, C4BPA, SCP2, SNX33, DNAJC3, ARFGAP3, TBC1D24, AP1S1, ATP5MG, HSD17B10, CHADL, SDF4, PSMA5, ADAMTS1, HNRNPK, PTHLH, SERPINB3, ATP1B3, MYO1C, TACSTD2, CHMP4B, CHMP1A, CFI, PPP1CA, EMILIN3, TKT, PHLDA1, VPS36, MAN1A2, CYBRD1, C1QTNF1, DIP2B, CYFIP1, ENG, WDR77, FOLH1, NANS, CLU, ESYT1, PAIP1, RPS7, BCR, FOLR3, LYN, NIBAN2, LDHA, YWHAH, HLA-DRB3, UCHL3, ACSS2, ATP6AP1, RPL23, AP2B1, ADAMTSL3, PPP5C, RAB17, C16orf89, PAM, GCA, HRG, ANXA1, RPS3A, PNP, IGLL5, CHP1, KRT80, NUDT5, QSOX1, CREG1, DNM2, ATP2B2, LRPAP1, MPO, HLA-DRB5, SND1, MUC1, MT-CO2, PTTG1IP, CASP3, CRK, EPPK1, HNRNPC, SAR1A, UBE2K, ILK, LAMTOR1, PBXIP1, RPS10, MYDGF, FKBP2, CYB5A, SUSD2, LARGE2, RPL7A, PHGDH, TM4SF1, CCDC47, HLA-A, CEL, PFKM, UBA5, DNPH1, PRDX4, BKGD, TINAGL1, GAA, RELCH, MAPK3, HGD, SYAP1, BZW1, BLMH, GSPT1, F2, PPP2R1A, CAPG, ACACB, PRKAR1A, RPL19, IGFBP2, TGFB2, HHIPL2, GLOD4, GSTM1, TSG101, STK3, EFL1, CSDE1, SLC38A3, EFEMP2, LMAN1, EIF4G2, NIT2, NEBL, SCPEP1, CLTA, RPL8, ANKRD13A, MAPK1, ADAM15, HADH, NECTIN4, TNFRSF11B, SLC1A4, RPS25, BTN1A1, MCAM, XDH, PRKAR2A, ATP6V0D1, NAP1L4, TGFBR2, RNPEP, NPNT, NEU1, EFEMP1, SRPRB, ALDOA, PLBD1, RAB8A, PBDC1, ABCD3, EIF2B3, CP, PDGFRL, SRPRA, DNAJA1, GSTM2, GSK3A, SLC28A3, PPL, EIF5, SMARCAL1, DPP7, TOLLIP, DSG2, KRT78, DYNLL1, PCSK6, HNRNPH1, LGALS3BP, SOD2, NHERF1, PRKDC, AARS1, MNDA, EIF3J, LRRC59, DPYSL2, PRKCSH, ATOX1, EHD3, HLA-DRA, NSDHL, RPL21, GNPNAT1, TCN2, MSMO1, RPLP2, SLC12A2, CD63, DCTN2, GLG1, FUCA2, RPS13, TLR2, GET3, ANXA11, HLA-DRB1, CAPN7, SERPINB1, C4B, SEC63, VPS4A, TMBIM1, AZGP1, TOR1B, DCUN1D1, PSMD6, HP, FAU, SYPL1, RAB7A, FARSA, RPL18A, RAB5B, TBCA, AGR2, SACK1F, ARL4D, PLS1, ABCA1, PPIB, TSPAN15, GLUL, PSMA3, CA6, DNAJB1, ATP2C2, YWHAZ, DNAJB11, PDXK, ACE, CFH, ADAM10, SEMA3C, PRDX2, ERP29, SLC15A2, CCN1, RPL28, BLVRB, TM9SF4, S100A6, SNX12, RPL36A, S100A11, ORM2, SLC25A6, SPATA1, RPSA, TPP2, VCL, MATN3, KIF5B, SOD1, MAN2B2, ARCN1, ALDH9A1, FUT6, CAPZA2, GPHN, PSMD7, RPL37, FCGBP, SLC25A3, CAB39L, CHMP2A, ARPC5L, SGSH, RPL9, SERINC5, SLC3A2, FLNA, DSTN, ACTN2, TC2N, CLCA4, OS9, SEC22B, TMSB10, SURF4, CSTB, CFL1, EIF5B, GLB1, RP2, ITGB6, ARL15, DDOST, RPL31, CNDP2, RPS6, SHTN1, TMX3, RPL22, CHI3L1, TRIM47, SUCLG2, TSPO, PXN, PSMC5, IDH1, STK25, PAFAH1B3, VTCN1, HSD17B12, LAMTOR3, ARHGEF1, CPZ, MVP, MUC15, RAB1B, NID1, ADGRG6, PKP3, FCER1G, PTPRJ, CPNE3, CHMP6, KPNB1, LPO, ABHD17C, MIF, NPM1, RBP1, ARF6, CMTM6, GOT1, PLTP, TPM3, RAC3, GLB1L, COMT, RHOG, DCPH1, SERPINE2, PIP, EEF1G, ALKAL1, ITFG1, STT3B, TMED9, ACSL4, SAA2, WDR1, TSKU, MINDY1, UPF1, GNG5, ITIH4, TMED7, CTPS2, PCYT2, RBM47, PARP4, DLD, RASSF2, PRKCD, GSTA1, TFRC, ITGAV, TMEM63A, ALG2, TSPAN33, NEDD8, DNASE1L3, CHRDL2, USP5, XPO1, KRT34, ALDH3A2, NUCB2, TMC4, SCFD1, PTPRF, PTRHD1, COX6C, VPS35, GAPDH, STOM, ACADVL, SLC13A2, G6PD, APOA1, COASY, PI15, S100A9, DECR1, RAB10, FARP1, JAGN1, APPL1, CACYBP, TXNDC16, RTN3, DDAH2, RPS21, PDCD5, QPCT, ST14, CRYL1, ESD, SLCO4C1, SH3BGRL, STT3A, PRDX5, PDIA4, S100A13, ENO3, FAM3C, GYS1, RPS5, GNB1, SSR4, SDSL, TOM1, NDRG1, STRAP, HNRNPH2, GPM6B, MDH1, PFKP, EIF3F, PADI2, RPL18, COX4I1, ITGB1, SLC1A2, CAPZB, SLC52A2, PPA1, GMPPA, MPI, PSMA7, COPZ1, DNAJA2, ALDH7A1, SLC25A5, PTGFRN, ANXA2, FSCN1, LRRC26, GSTM3, TTYH3, DNPEP, FLNB, RHEB, RAD23A, SEC13, TAF15, FLG, HLA-C, UQCRB, USP15, SEC61B, CLIC6, LRG1, TSPAN4, PCBD1, NSF, TLN1, CCT5, MTMR1, CAPN1, PDXDC1, PDCD10, SLK, TBC1D10A, ACP1, CYRIB, VSNL1, SNX1, THBS1, ARHGAP18, TPM4, PTPRC, EIF3H, SERPINF1, TOM1L1, SEC61A1, CANX, GNAS, GREM2, NSFL1C, NDUFS3, TSPAN6, CORO1C, WASF2, STEAP4, POSTN, RPL10A, RHOA, WARS1, H1-5, AP3D1, ATP13A4, COPB1, KIAA0319L, DPP3, RTRAF, BAIAP2L1, GLIPR2, UEVLD, CCL28, RAB1A, TLR1, MYADM, RAP2B, CD74, TBC1D4, TREH, ASL, SLC5A5, NDRG2, PABPC1, CKMT1A, LCP1, SLC29A1, DSC2, PFKL, PRKAR2B, HAPLN1, CA11, PSMB1, CXCL1, ATP5F1B, TALDO1, EHD1, HINT1, RAB11FIP1, SQSTM1, SNF8, TARS1, TYMP, LPL, TIMP4, LHFPL2, RARS1, CTTN, ITGB2, RAB8B, TNFSF13, ACACA, KRT14, CACNA1G, DLST, GALK2, SRPX2, ADAM9, DMBT1, RPLP0, B4GALT1, PATJ, PSMB5, RAP2A, ACSL3, OXSR1, ACTR3B, C5, SKP1, ROR1, UBE2N, TM9SF3, HSPE1, VPS25, RCN1, THAP5, CCT7, DSC1, HSD17B7, FCN2, CRISPLD1, GREB1, CD9, RPL7, PPIA, ADSL, CYB5R1, CD53, CAMP, SAMHD1, GSTO1, SNX9, PAFAH1B1, ADK, SCAMP1, MCTS1, FDPS, ANPEP, CD46, DNAJB6, GRN, ORAI1, C1S, CAT, HNRNPM, VDAC1, TLR6, UNC93B1, VTA1, CNN2, PSMB4, HEXB, GBA1, MGAM2, LDHB, FBP2, KRT2, PSMB3, ALDH6A1, AGPAT1, RDH11, NEDD4L, RPL6, ATRN, ANXA7, DPAGT1, CHMP1B, APCS, GNB4, AGRN, GNA13, MPDU1, PSMD13, EEF2, PSMB2, AGPS, DBNL, ABRACL, GMDS, LNPEP, SBDS, DNAJB2, STIP1, EEF1B2, CORO1B, ANXA5, RALA, MYL6, SLC2A1, UBA1, DBI, SQOR, BROX, AKR7A2, MYH11, LOC102724971, TAX1BP1, DAB2, AIMP1, LMAN2, RUVBL1, P3H1, SERINC2, SYNCRIP, HLA-DQA1, HSP90B1, B3GALT5, FDFT1, C3, EPRS1, YBX3, STAT5B, SLC2A9, SDHB, ATG3, RPS26, EIF4A3, SCRN2, EPX, DUSP23, VAT1, EIF3B, CSN1S1, TMEM167A, PLSCR3, HARS1, SLC6A14, SNX3, HSPA4L, EHD4, ITM2A, KRT6A, CLDN4, SHMT1, SRP19, PRDX3, GARS1, FABP3, CACNA2D1, HIBADH, FKBP1A, APOA4, TUBB6, RPS16, LASP1, MGP, CALR, RHPN2, PSMB8, EPHA7, TTC7B, CRABP1, CYB561, EVPL, PSMD3, GOLPH3L, RPS17, COBLL1, APP, SDC4, CYSTM1, RPS9, VAPA, PLIN2, PDAP1, RPS15A, ATP6V1B2, PLPBP, ETFB, RNASE4, SARS1, EIF2B2, HLA-G, ANGPTL4, CHSY1, CMPK1, PXDN, DYNC1LI2, UXS1, CTSZ, CASP6, RALB, DOCK9, ARHGAP1, PAFAH1B2, SNX18, PFN1, MGST2, ATP5PD, YARS1, PLAT, PI4KA, TUBB4B, PROM1, NDUFA8, CTSH, NEK7, SRP54, RPS8, APOC1, OCLN, ARPC2, APMAP, TTC38, ACADM, FARSB, USP14, VPS4B, TKFC, RPL13, VCP, IST1, CTSG, CD55, PDGFC, NME2, RPS12, COX5A, LOX, IGLL1, GNPTG, PDZK1IP1, SRP9, LRP2, DYNLRB1, VDAC3, DSG1, ALDOC, SRP14, KRT13, SOSTDC1, GLO1, PTGR1, LAMP1, PCMT1, SCARB1, SNX5, CRYAB, TRIM25, ACAT1, TARDBP, KNG1, MTHFD1, CFB, SAA4, MAN2A1, SH3BGRL3, CD36, SNX2, FBP1, PTBP1, UGDH, GPI, GGT1, S100A1, PACSIN2, PCYOX1, OSBP, PSMD11, MARCKSL1, ARPC5, KRT5, HLA-DRB4, ARPC1A, ABHD14B, HNRNPR, ARRDC1, EFHD1, TRIM16, SRGAP1, VIM, GPX3, LANCL2, EBP, ALDH1A1, SLC1A5, ST6GAL1, MACROH2A1, PDF, UFL1, EIF6, CDC5L, TMA7, BTF3L4, NAPRT, SMOC1, DENR, LYPLA2, FNBP1L, ADCY3, PDIA6, ECH1, PPA2, SERPINB6, ACAT2, GPRC5A, GALC, PON1, QPRT, STAMBP, VBP1, SEC24D, HSP90AB1, CRYZ, VDAC2, RAB13, SLC25A29, VPS37B, MPZL2, LCN2, CAPZA1, SPP1, KRAS, APOC3, QDPR, ACO1, CASK, CHMP4C, PTPA, TNC, COXFA4, EHD2, FAH, LGMN, STK24, PTPN6, UBR4, VPS13C, RPL14, SRP72, RNH1, HNRNPA1, NAP1L1, LAMP2, MYH9, SMS, MTPN, RPS29, PALS1, RPL27A, SERBP1, TGM2, PCOLCE2, TMED5, SERPINH1, SEC23B, PTPRA, RPL15, TMC5, RAB22A, FKBP4, PPM1B, RPS28, CTSS, F11R, RO60, RPL36AL, VWA2, CALU, SNRPD3, SPTAN1, ATP6V1H, EIF3L, ALDH16A1, ELMO3, SPTBN1, LARS1, PACSIN3, BRK1, FKBP11, PFDN4, KLK6, CRIP2, GPX1, RTN4, ATIC, DPYSL3, PTPN11, ITCH, VPS37C, MFGE8, PTK2, OTUB1, RAB3D, CPQ, ACTR2, GPRC5C, OSTF1, ADH5, KRT10, COPA, CDC42BPB, KARS1, DDR1, GCLC, A2M, CIDEA, DCTN1, PDLIM5, AACS, APOE, HTRA1, NACA, SELENBP1, ACE2, AHSG, LAMTOR5, UBL3, CYCS, RPS19, BCAP31, H6PD, PRKACB, NAPA, FLOT2, YBX1, ACTB, MICALL1, YES1, S100A14, STXBP3, YWHAB, LEFTY2, ARRB1, DDB1, ASS1, PCBP2, NEDD4, NT5C2, SAA1, EPB41L4B, GPD1L, MYOF, NCALD, C4A, SPCS2, GGT5, PRNP, NARS1, CAND1, PRDX1, YKT6, EIF3I, POLD1, CLDN8, GUSB, HNRNPA3, RAB25, PAICS, TFG, NAXE, TPD52L1, ARPC1B, NPC1, SEPTIN7, DDT, HEXA, S100A16, UGGT1, NRP1, CLTC, CCT3, SUMF2, RPS27L, RRAS2, PDCD6, ACTN4, TUBB, TPT1, WBP2, APPL2, PSMC2, UBE2L6, ARL8B, MYH1, AKR1A1, ASPH, DHRS7, GRHPR, GCN1, RPL3, DOCK1, NAGK, TOR1A, PNRC1, VPS26A, DDAH1, AK5, TECR, AHCYL1, CTNNA2, FAM107B, MME, PLOD1, FUT2, SPINT2, APRT, CDH1, RAB6A, CCN2, STAU1, TWF2, RPS4X, RHOB, MYO6, RPS15, XPNPEP1, CES3, MAP2K2, MYO1D, EIF2S2, ARPC4, RPS3, SFN, ATP1B1, OLFM4, SERPINB12, ITGA3, DHCR7, SNAP29, RAB21, CUL4A, CLIC1, MUC5B, TCP1, DPM1, UBE2D1, FBLN5, MAD2L1, SERPINF2, FTL, RPL26, LAMC1, GLRX3, DAD1, PLEC, PGRMC1, H1-0, JUP, HSPB1, PSMD1, CRABP2, G3BP1, COPB2, FABP7, OLAH, LSS, SCARB2, MSLN, LALBA, HLA-DPB1, GPX4, PRPS2, GYG1, BAIAP2, TSN, CTSD, ACTR3, FLG2, ALB, CD82, SSR3, RPL32, TUFM, GOT2, NDUFS2, PRADC1, CHMP5, SMIM22, BDH2, HLA-B, LGALS1, PSME2, ORM1, BAG6, CMBL, DCD, RAD23B, GALM, CDC42, MATN2, PGM1, UBE2D3, F13A1, PSMD14, ACTG1, EEF1E1, CA2, AP1B1, ERO1A, RPL13A, PIGR, THBS3, MTDH, PYGB, FLOT1, AP1M2, MPST, NPEPPS, ATP6V0A1, AIF1L, BZW2, PSMD5, UAP1L1, PLIN3, KRT9, KRT31, HSP90AA1, ABI1, S100A12, RAB27B, HMGB1, NHSL2, ENO1, ANKFY1, CD58, PSMC1, A1BG, RPL10, VPS28, ERLIN2, SERPIND1, CTNND1, PPP1CB, LTF, ACBD3, EIF4E, ST13, FOLR1, GNS, ZG16B, PSME1, MYO1B, CYBB, C1QC, IPO5, IGSF8, DPEP1, ATP5F1D, ENPP4, GANAB, CCT8, ELOVL1, GFPT1, JCHAIN, RAB35, LAMB1, TRAM1, PLXNB2, TMED2, COPG1, RAB11B, GART, DDX3X, HSPA8, ARHGEF7, CCT4, GNAI3, TAGLN, RAP2C, TMT1A, CAPNS1, ELAPOR1, CLINT1, IMPDH2, PALS2, NUTF2, ATP5MF, CEP250, REEP5, ACTR1A, GPD1, TIMP1, ACOX3, SH3GLB1, NUCB1, GNAI1, TMEM33, CSN2, CSRP1, GDI2, CD44, RPL12, MVD, TUBA1A, RAN

Column: JEX2-3-e128-s003.xlsx-Supp_8-Unnamed_10
Genes (47): LALBA, MRC1, CD81, B4GALT1, PODXL, TNFSF13, CSN1S1, FGG, PA2G4, CDH1, CSN3, MYH9, BTN1A1, APOC3, SERPINA3, PPIA, CLU, XDH, LPL, CHRDL2, EZR, PLIN2, C4A, HAPLN3, PLIN3, FGFBP1, LTF, YWHAZ, PIGR, APOE, C3, FASN, APOA1, APOA2, SNAP23, SPP1, THBS1, QSOX1, MUC1, CEL, CSN2, ACTB, SERPINA1, TNC, FGA, ACTBL2, YWHAE

Column: JEX2-3-e128-s003.xlsx-Supp_9-Unnamed_3; JEX2-3-e128-s003.xlsx-Supp_9-Unnamed_14
Genes (12): RNASE1, LTF, IST1, ALB, FGG, CSN2, CSN1S1, LYZ, MFGE8, THRB, CEL, CSN3

Column: JEX2-3-e128-s003.xlsx-Supp_9-Unnamed_11
Genes (33): SLCO4C1, SERPINE2, SFRP1, CLDN8, CTSB, TMSB4X, GREB1, DHRS1, SNX3, CRABP2, EMILIN3, PYGL, BTN1A1, STXBP1, FGFBP1, C1QTNF1, VAT1, CASP14, ENSA, VTN, ASS1, SNX2, MDK, TAX1BP1, SLC2A1, TMED7, XDH, CAB39L, S100A7, CCN1, PCYT2, PAFAH1B2, TC2N
